Paper: PMC5396319
Gene lists read by software from the paper's tables and supplementary files (Rummagene). Names were converted to human gene symbols, whatever the organism studied; row order is not kept.

Column: GCC-56-363-s006.docx-0-
Caption: Supporting Information Table 6  Click here for additional data file
Genes (9): ADD3 BTG1 EBF1 ETV6 IKZF1 PAX5 PBX3 RB1 SLX4IP
